Paper: PMC11204142
Gene lists read by software from the paper's tables and supplementary files (Rummagene). Names were converted to human gene symbols, whatever the organism studied; row order is not kept.

Column: ijms-25-06383.nxml-Table_2-Cancer
Genes (6): PC, NPC1, HYCC1, QPCT, BGLAP, GC
